Gene lists read by software from the paper's tables and supplementary files (Rummagene). Names were converted to human gene symbols, whatever the organism studied; row order is not kept.

Genes (11): F5, F11, MAMLD1, F7, F8, F3, ATP5PF, F10, F2, F9, F12
Column: genes-12-01389.nxml--Family
Caption: patients. The clinical data of the 28 molecularly identified patients (ED1-ED28) is summarized in **Table 2**  Clinical data of molecularly identified ED patientsF1F2F3F4F5F6F7F8F9F10F11F12F13F14F15F16F17F18F19F20

Paper: PMC8468066
